Gene lists read by software from the paper's tables and supplementary files (Rummagene). Names were converted to human gene symbols, whatever the organism studied; row order is not kept.

Genes (8): MMP7, SNCA, SCGB1A1, SFTPD, BDNF, CCL2, IL6, TIMP1
Column: pharmaceuticals-14-00097.nxml--Gene

Paper: PMC7912343
